Source: Rummagene, which extracts columns of genes from supplementary tables. Genes are given as human symbols even where the study used another organism, and not in the table's order.

Genes (574): A1CF, ABCA8, ABHD4, ABHD5, ABI1, ABI2, ACAA1, ACBD6, ACBD7, ACOT7, ACSBG1, ACSL4, ACY3, ADAT3, ADH1B, ADH5, AHNAK, AIF1L, AIFM3, AK2, AKR1C1, AKR7A2, AKR7A3, AKT2, ALDH4A1, ALDOC, ALKBH2, ANKHD1, ANXA3, ANXA6, AP2M1, APEH, API5, APIP, APOC1, APOC2, ARFIP1, ARG1, ARHGAP1, ARPC3, ARPC4, ARPP19, AS3MT, ASS1, BABAM1, BAG6, BCAS2, BCL10, BCL2L11, BCL2L2, BCOR, BCS1L, BDH2, BLVRA, BLVRB, BNC1, BOD1, BZW2, C11orf16, C12orf60, C1QBP, C1QTNF5, C1orf74, C1orf94, C6orf15, C8orf82, CA8, CACYBP, CALB2, CAMKK1, CAPRIN1, CAPS, CAPZA2, CASK, CASTOR2, CBLN4, CBY1, CCDC184, CCDC186, CCR7, CCT8L2, CDC37L1, CDKN2C, CENPH, CEP63, CFAP107, CFAP36, CHD4, CIMAP1C, CIMIP4, CKM, CLC, CLIC3, CLIC4, CLP1, CMTM1, CNIH2, COQ7, COQ9, COTL1, CPEB2, CPOX, CRABP1, CREG2, CRYAA, CRYAB, CRYBB1, CRYL1, CRYZ, CSNK2B, CSRP3, CTBP1, CTNS, CTSO, CUTA, CYP11A1, CYP11B1, CYRIB, D2HGDH, DAPP1, DAZ2, DCTD, DCTN2, DCX, DDO, DDX43, DDX49, DDX6, DECR2, DEDD, DEPP1, DESI1, DFFA, DGKH, DHRS1, DHX36, DIABLO, DMRT3, DNAJA3, DNAJB2, DNAJB4, DNAJB5, DNAJC7, DOK1, DPY30, DTX2, DUT, EBAG9, ECH1, ECHDC1, EEF1A2, EEF1G, EFHC1, EHHADH, EIF4EBP1, EIF4H, ELAC1, ELAVL3, ELAVL4, ELN, EPS8L1, ERMN, ERP44, ESM1, EYA1, F13A1, F2, FAAH2, FABP3, FABP4, FAM114A1, FAM120B, FAM81A, FAM90A1, FBP1, FLAD1, FMN1, FMO5, FOXC2, FRAT2, FSBP, FSIP1, FTH1, FTL, FUBP1, G3BP2, G6PD, GAGE12B, GAGE2A, GAGE2D, GAGE4, GAMT, GAPDH, GBP5, GCLM, GDI2, GET3, GGA1, GLUL, GMPPB, GNMT, GOLPH3, GOT1, GPD1, GPKOW, GPT2, GSKIP, GSS, GSTA1, GSTA2, GSTA3, GSTM3, GSTM4, GSTM5, GSTP1, GTF2I, GTSE1, H2AZ1, HAAO, HAO1, HAUS1, HBG1, HBZ, HGS, HINT3, HMCES, HMOX2, HNRNPA1, HNRNPAB, HNRNPD, HNRNPDL, HNRNPH1, HNRNPK, HNRNPU, HOOK2, HOPX, HSD17B4, HSD3B2, HSPB1, HSPE1, HTATIP2, HTRA4, HYLS1, IDO1, IL6, INPP5K, IQCF1, IRF2BP1, IRF2BP2, IRX3, IRX5, IVD, JMJD6, JPT1, KCNAB1, KCNAB2, KCTD18, KDM4D, KHDRBS1, KHDRBS3, KHK, KIAA1191, KIF23, KLC2, KLC3, KLHDC4, KLHDC9, KRCC1, KRR1, KRTAP13-3, L3HYPDH, LAMP2, LAP3, LAPTM4A, LARP4B, LARP6, LCN2, LGALS9, LONP1, LRATD1, LSM6, LTA4H, MAGEA9, MAN2B1, MAP4, MAPK1IP1L, MARCKSL1, MARK2, MBNL3, MBP, ME3, MED29, MED4, MEF2B, MGAT4B, MGMT, MICOS13, MIF4GD, MLX, MLYCD, MMAB, MMP21, MNT, MPG, MRFAP1L1, MRPL38, MTAP, MTHFD1, MVK, MYDGF, MYO5A, N4BP1, NAA10, NACA, NCF1, NCOA2, NCOA3, NCOA6, NDUFAF2, NDUFV2, NEU4, NFIX, NFU1, NID2, NIF3L1, NME2, NME4, NME5, NMRK2, NQO1, NSFL1C, NT5C3A, NTPCR, NUDT14, NUDT16L1, NUDT21, NUMBL, NUP42, NUP62CL, OGDH, OLA1, OSGIN1, OTUB1, OTUD6B, OVOL2, OXSR1, PABPC1, PABPC3, PABPC4, PAFAH1B3, PAK2, PAPSS2, PAQR4, PDCD6, PDE1B, PDK1, PDK3, PDLIM5, PDSS2, PDXDC1, PDZD7, PEA15, PEX1, PFDN1, PFKFB2, PGD, PGP, PGRMC2, PHETA2, PHYHD1, PKLR, PKM, PLEK, PLEKHJ1, PNKP, PNMA2, PNP, POGLUT1, POGZ, PPHLN1, PPM1F, PPP1R1A, PPP2R3C, PPP5C, PRKAR1B, PRMT3, PRNP, PRR30, PRRC1, PRRC2B, PSAT1, PSMA1, PSMA3, PSMB1, PSMB4, PSMC3, PSME1, PSME2, PTGR2, PTGR3, PTK2, PTPRD, PUF60, PVALB, PYCR1, PYCR2, QDPR, QKI, QPRT, RAB11A, RAB28, RAMAC, RASAL3, RASSF1, RBFOX2, RBIS, RBM12, RBM24, RBM3, RBM38, RBM42, RBM47, RBMS2, RBP1, RBPMS2, RD3, REEP5, REEP6, RHBDD1, RLBP1, RNASEL, RNF25, RNPEP, RPP25, RTN4, RUVBL1, RXRA, RXRB, SAMD4A, SAMD4B, SARS2, SASH3, SDHAF2, SELENBP1, SEPHS1, SERPINA4, SERPINB4, SESN2, SF1, SF3A2, SF3B4, SHANK2, SKP1, SLAMF6, SLC25A24, SLC25A42, SLITRK4, SMAD7, SMARCE1, SMCO3, SMPX, SMS, SNAI3, SNX9, SOHLH2, SPANXB1, SPATC1, SPEG, SPMIP6, SPR, SPRR3, SRMS, SRP9, SRRT, SSBP1, SSBP2, SSBP3, SSBP4, STARD4, STARD7, STIP1, STMN1, SUCLG2, SULT1B1, SULT2A1, SULT4A1, SUOX, TAB2, TAF10, TAF9B, TANK, TAS2R16, TBC1D13, TBX10, TBX20, TBXAS1, TCF7L1, TCL1B, TCP1, TCP11, TDO2, TEX13A, TFG, TGFBR1, THEM4, THYN1, TIAL1, TIGD1, TK1, TKFC, TLE3, TMEM129, TMEM242, TMOD2, TMSB10, TMSB4X, TNMD, TOLLIP, TPD52L1, TPD52L2, TPD52L3, TPH1, TPK1, TPRG1, TRAP1, TRMT2A, TRUB1, TSEN2, TSPAN7, TTC1, TTR, TXNDC17, TXNDC2, TYMP, TYW2, U2AF2, UBAP2, UBE2D3, UGP2, USP4, VASP, VAT1L, VCF2, VMA21, VPS26B, VPS35L, VSNL1, VWA8, WASF2, WBP11, WBP2NL, WDR54, WDR55, WIPF1, WWP2, XAGE2, XAGE3, XPA, XRCC4, XRN2, YWHAZ, ZBED2, ZBED3, ZC3HAV1, ZFYVE21, ZNF207, ZNF32, ZNF385A, ZNF385B, ZNF488, ZNF583, ZNF655, ZNF696, ZNF783
Column: mmc6.xlsx-Table_S2_PPI_list-Table_S2_Interactome_of_each_individual_ZIKV_or_DENV_protein_with_human_proteins
Caption: Supplementary Table S2Interactome of each individual ZIKV or DENV protein with human proteins

Genes (119): ABCE1, AP1B1, AQR, ARCN1, BAG3, BUD31, CALML6, CAMTA2, CHEK1, CLDN14, COPA, COPB1, COPB2, COPZ1, CUTC, DDX56, DERL2, EEF1A1, EFTUD2, EIF3A, EIF3B, EIF3C, EIF3G, EIF3I, GDE1, GPR35, HSPA5, HSPA9, KIF11, KLF14, LAMA5, LAMC1, LZTR1, MED26, MRTFB, MYNN, NAA38, NAPA, NDC80, NOP58, OVOL2, PGGHG, PLK1, POLD1, POLE, POLR2A, POLR2B, POLR2D, POLR2E, POLR2F, POLR2G, POLR2H, POLR2I, POLR2J3, PPP1R15B, PRPF31, PRPF8, PRSS33, PSMA1, PSMA4, PSMB3, PSMB5, PSMB7, PSMC1, PSMC2, PSMC3, PSMC4, PSMC5, PSMC6, PSMD1, PSMD11, PSMD12, PSMD14, PSMD2, PSMD3, PSMD7, PSMD8, PTHLH, RAN, RPA1, RPL17, RPL4, RPS16, RRM1, RRM2, RYBP, SF3A1, SF3B1, SF3B3, SF3B4, SF3B6, SLU7, SMAD6, SNRPB, SNRPD1, SNRPD2, SNRPD3, SNRPE, SNRPF, SNRPG, SPCS3, SREBF2, SUPT6H, TUBA3E, USPL1, VCP, WARS1, WEE1, XAB2, ZBTB34, ZMAT2, ZNF101, ZNF200, ZNF250, ZNF280A, ZNF470, ZNF486, ZNF766, ZNF808
Column: mmc8.xlsx-Sheet1-Unnamed_1
Caption: Supplementary Table S4Summary of 120 genes with significant reduction of ZIKV in the siRNA knockdown assay

Paper: PMC8498969
